Source: Rummagene, which extracts columns of genes from supplementary tables. Genes are given as human symbols even where the study used another organism, and not in the table's order.

Genes (7): C2, C3, C4A, C5, C6, DIO2, MAB21L3
Column: pnas.2405840121.sapp.pdf-3-C1

Paper: PMC11214071
